Paper: PMC12183272
Source: Rummagene, which extracts columns of genes from supplementary tables. Genes are given as human symbols even where the study used another organism, and not in the table's order.

Column: Image1.pdf-0-CCR2
Genes (13): CX3CR1, CXCR3, CCR4, CCR9, CXCR4, CCR3, ACKR4, ACKR3, CXCR6, CCR6, CXCR2, CCR2, ACKR2

Column: Image1.pdf-1-CCRS
Genes (10): CXCR4, CXCR2, ACKR3, ACKR2, CCR6, CCR9, CX3CR1, ACKR4, CXCR3, CXCR6

Column: Image1.pdf-3-CCR
Genes (6): CXCR4, CCR8, CXCR3, CCR9, CXCR6, CXCR2
